Paper: PMC13147912
Gene lists read by software from the paper's tables and supplementary files (Rummagene). Names were converted to human gene symbols, whatever the organism studied; row order is not kept.

Column: v1.xml-Table_1-Symbol
Genes (24): CALCA, APOE, AXL, LPA, APOD, CD40, APOH, AMBP, NAA15, APOC3, CLU, ADIPOQ, ACE, CCL16, SERPINA1, A2M, B2M, CHGA, CST3, CRP, AGRP, C3, APOA1, ANGPT2

Column: v1.xml-Table_1-Symbol_1
Genes (24): IGFBP2, IL6R, FABP3, MIF, CCL2, FTL, FGF4, CXCL9, CXCL8, IL3, FGA, CXCL10, FASLG, LEP, FSHB, ICAM1, CSF1, MB, HBEGF, CCL8, IL16, MMP2, HGF, CCL3

Column: v1.xml-Table_1-Symbol_2
Genes (25): PPY, CCL5, APCS, VWF, RETN, PRL, LCN2, TFF3, PGF, TNFRSF14, SERPINA7, TIMP1, THBD, PAPPA, KITLG, VEGFA, TNFRSF10C, SORT1, CCL1, GOT1, VCAM1, SPP1, SHBG, ACP3, SERPINE1

Column: v1.xml-Table_5-Unnamed_0
Genes (10): VEGFA, HGF, PRL, APOE, C3, AMBP, APOD, RETN, FABP3, FGF4

Column: v1.xml-Table_5-Unnamed_1
Genes (14): VEGFA, IGFBP2, PRL, AMBP, APOD, HGF, APOE, FABP3, C3, FGF4, CD40, IL16, TIMP1, RETN

Column: v1.xml-Table_5-Model_1
Genes (14): IGFBP2, PRL, APOE, CD40, APOD, IL16, SERPINE1, FGF4, AMBP, HGF, VEGFA, C3, ANGPT2, FABP3

Column: v1.xml-Table_5-Model_2
Genes (13): VEGFA, APOE, IL16, APOD, FGF4, CD40, PRL, AMBP, IGFBP2, RETN, FABP3, C3, HGF

Column: v1.xml-Table_5-Model_3
Genes (11): VEGFA, FGF4, FABP3, RETN, AMBP, CD40, APOE, HGF, IL16, IGFBP2, C3

Column: v1.xml-Table_5-Common
Genes (6): VEGFA, APOD, C3, CD40, PRL, APOE
